Paper: PMC11643771
Gene lists read by software from the paper's tables and supplementary files (Rummagene). Names were converted to human gene symbols, whatever the organism studied; row order is not kept.

Column: molecules-29-05713.nxml-Table_1-Codes
Genes (5): LTA TCFL5 C11orf65 OPRM1 FAU
